Paper: PMC7299935
Source: Rummagene, which extracts columns of genes from supplementary tables. Genes are given as human symbols even where the study used another organism, and not in the table's order.

Column: 41598_2020_66224_MOESM2_ESM.xlsx-EPZ_downregulated_CLLE_log2fold_change-ensembl_gene_id
Caption: Supplementary information 2
Genes (396): PRR18, CDC42EP2, PSIP1, EEF2KMT, H2BC4, CDH24, ESCO2, PRMT1, TMEM107, ORC6, KIF18B, KRT7, ZWINT, ITGB1BP2, CEP85, CACNA1D, PDGFRL, MKI67, PSMC3IP, FLNA, RNASEH2C, POMT2, CHAC2, NCAPG2, SSTR2, STING1, ARHGEF39, TUBB4B, POLR3G, TOMM40L, CLN6, CSF1R, ZNF185, PBK, MORN1, THTPA, TRNAU1AP, E2F1, ZGRF1, C4orf46, POLD1, TNFRSF8, CENPW, LOC122539214, HES7, SMIM45, ADGRE1, RANBP1, SLC25A19, CLSPN, CDC7, MCM3, B3GALT9, CAD, MSC, DHFR, NEIL3, DCLK3, B4GALT2, FPGS, FANCB, CENPM, DNMT1, DDN, NSD2, COQ3, PAICS, MRPS25, CEP72, ENO2, BUB1B, MEX3A, PYCR1, FHOD3, H3C12, TMEM106A, ADGRF3, CDCA5, MUC12, NUP107, DDIAS, MAD2L1, GRB7, H4C16, TGM5, ALG1L2, DLGAP5, CTPS1, FBXO5, SLC45A3, RHOV, HJURP, HASPIN, SPAG5, TMCO6, STARD13, TMEM143, POLQ, CCL22, ZRANB2, TLCD1, LIMA1, TEDC2, C16orf95, C18orf54, PUS7, TCOF1, NEURL3, CDCA3, SUV39H2, HEPH, TICRR, MCM7, DSCC1, TMEM92, RAD54B, PIGQ, ERVV-2, DTL, PDSS1, HILPDA, TRIP10, SLC2A4, TTF2, CEP152, ERCC6L, SPSB2, GPR84, RAD18, IL18R1, CDCA2, SLC38A5, CTH, LMNA, SPC24, HMGN5, POLR1G, MIX23, GINS2, RIMBP2, NLRP11, POP1, GINS3, NDUFAF3, PRC1, DLL4, LHFPL1, HAUS7, HSPB6, PXMP2, H2BC15, CCNA2, NCAPD3, TPGS2, HROB, MTFR2, FANCD2, CSKMT, PAQR4, PEG10, FAM81A, XRCC3, NCAPG, SPAG4, KIF24, STX11, REXO5, TACC3, AURKB, AP3M2, AUNIP, BATF3, GPAA1, STIL, CENPK, ATP5MC1, RECQL4, FOXM1, ZNF519, FNBP1, FAM111B, NCAPH, WDR54, SCARB1, RFC2, GNL3, CCNB1, PSAT1, ZSCAN5A, SPNS3, SPOCK1, NT5C, NT5DC2, NCKIPSD, CDCA4, TJP2, WNT10B, NANP, SH3PXD2A, MEOX1, DNA2, POLA2, CENPU, CHEK1, RFXAP, MCTP1, MND1, SLC25A15, DDR2, GGH, OXTR, DEPDC1B, CENPO, CCDC150, C15orf40, KPNA2, RAB23, COL1A1, SLC1A5, FIRRM, WDR62, PLCD3, TERT, ELFN1, NHSL1, BRCA2, ABHD11, DIAPH3, CHAF1B, AFG2A, CDC45, H2BC11, SLC6A4, CCDC74A, C6orf52, WDR76, H2AZ1, RPE, SKA3, MLLT11, COMTD1, POP5, CCDC77, LRRCC1, CETP, CIP2A, LIPH, TK1, CDC25A, FBXO43, FANCL, DDIT4, CKS1B, CDK1, GPR3, PKMYT1, NOD2, CIDEB, RFC3, NDUFAF2, CDC20, H2BC18, E2F8, BARD1, RDH11, ARG2, ANLN, DHRS1, DONSON, SCLT1, ITGB3, HELLS, FANCI, ATAD5, RSAD1, KCNK5, GTSE1, SLC25A10, ITPKA, SLC6A9, NQO1, DMC1, MCM4, GINS4, GABPB2, RUSC1, WDHD1, CEP78, HMGB3, DARS2, COL5A3, SFXN2, EME1, HGH1, KRABD3, RRM2, GOT2, MCM10, GPR19, CEP55, SAP30, LRRC20, PLK4, SKP2, NEXN, DBF4B, PROSER3, EBI3, DCAF16, RRP7A, TTLL4, RAD54L, BRCA1, CDK2, UBE2T, ZNF718, SPATA24, PACSIN3, PCK2, IL12A, SPATA33, ACAD9, EMP3, MTHFD1, POLE2, PUM3, XRCC2, MKRN3, RRM1, CENPH, ASF1B, FKBP4, ORC1, KIF20A, POLA1, JMJD4, CHAF1A, STX2, BORCS8, KHK, DUT, FEN1, OR2B6, POLD3, CDC14B, C21orf58, HSPE1, EXO1, CDC6, CENPI, TNIP3, MELK, MCM8, TSC22D3, IL32, PINX1, TPH1, RFC5, MCM6, SPECC1, ACHE, TCF19, CDKN3, TEDC1, H1-2, CDCA7, C3, DOC2A, CENPA, H2AX, ZWILCH, KIF23, BRME1, FADS1, TMEM141, OIP5, ENKD1, CTNNAL1, SAPCD2, FSCN1, TRIP13, H4C8, PINLYP, KDM4D, GINS1, GOT1, C2orf78, MTHFD1L, POC1A, ZC3HAV1L, NOP56, ACKR1, SLC35F3, NEUROG2, TBCD, FANCG

Column: 41598_2020_66224_MOESM2_ESM.xlsx-EPZ_downregulated_CLLE_log2fold_change-external_gene_name_x
Caption: Supplementary information 2
Genes (394): MIX23, HSPB6, CEP152, PAQR4, RSAD1, STING1, MRPS25, IL18R1, NOP56, TLCD1, NCAPG2, SPSB2, FPGS, GGH, POLA2, ERCC6L, WDR54, C2orf78, CHAF1A, CETP, THTPA, GPR84, EXO1, IL32, TMEM92, HSPE1, BRME1, MLLT11, NDUFAF3, ITPKA, IL12A, ITGB1BP2, DCLK3, CENPI, NLRP11, HILPDA, FBXO5, DARS2, CDC14B, PRC1, DLGAP5, ORC1, SPECC1, TMEM141, HMGB3, SLC6A9, NEUROG2, MSC, SLC45A3, MCM3, PLK4, FADS1, RFC2, GOT1, CACNA1D, CSKMT, TUBB4B, ZNF185, SH3PXD2A, GPR3, SAP30, CHAC2, MTHFD1, HEPH, WDR76, TTLL4, POLA1, FBXO43, TPH1, ZRANB2, FANCB, SLC25A10, ESCO2, BORCS8, BRCA2, ATP5MC1, SCARB1, CDCA5, CDCA7, BRCA1, PXMP2, MEOX1, TOMM40L, CENPM, FKBP4, STIL, SLC38A5, CCDC77, TEDC2, RANBP1, TSC22D3, SUV39H2, SLC6A4, SSTR2, FANCL, CDCA3, TRNAU1AP, B4GALT2, H1-2, GINS1, PCK2, PSAT1, CDH24, DNA2, COQ3, GRB7, POMT2, ZNF718, CDC20, OXTR, C18orf54, CLN6, EEF2KMT, LRRCC1, DEPDC1B, TGM5, GINS3, OR2B6, MKRN3, H2BC15, NDUFAF2, NOD2, ASF1B, CDC6, CEP72, LHFPL1, C6orf52, FOXM1, GOT2, MCM8, OIP5, SLC1A5, NT5DC2, SKA3, MCM4, XRCC2, C4orf46, NCKIPSD, POP5, GABPB2, GINS4, CDCA4, KHK, CIP2A, SPC24, GPAA1, CCNA2, CENPO, PINX1, TEDC1, HAUS7, DBF4B, DDIT4, ENKD1, PACSIN3, HGH1, TK1, ZWILCH, POLD1, SMIM45, MCM6, TMEM107, CENPK, DSCC1, DNMT1, FANCI, KIF24, ANLN, C16orf95, POC1A, DDR2, SAPCD2, FLNA, H2AZ1, PBK, BUB1B, LRRC20, WNT10B, ALG1L2, SCLT1, H2BC18, STARD13, POLR1G, NCAPD3, FAM111B, DTL, KRABD3, GINS2, TMEM106A, CDK1, PDSS1, RRM1, H4C8, PUM3, STX2, TACC3, COMTD1, WDHD1, DONSON, MUC12, TNIP3, CEP78, POLQ, NEXN, RAB23, H2BC11, TJP2, SFXN2, CLSPN, POLR3G, DIAPH3, WDR62, MCTP1, NQO1, ZSCAN5A, AUNIP, COL1A1, CSF1R, TMCO6, MKI67, POLE2, ARHGEF39, ZNF519, CCDC74A, CCL22, TICRR, PUS7, KDM4D, TCOF1, MAD2L1, UBE2T, SKP2, PRMT1, MORN1, FSCN1, RECQL4, SPOCK1, KIF23, NT5C, JMJD4, DHFR, FANCD2, HMGN5, STX11, PROSER3, ARG2, NEIL3, NUP107, BARD1, COL5A3, CAD, CDC25A, SLC2A4, TTF2, C21orf58, LMNA, RRM2, SLC35F3, RAD54B, MCM7, RNASEH2C, MEX3A, CENPH, DDIAS, CCDC150, CDKN3, KLHL23, DHRS1, TNFRSF8, CHAF1B, FANCG, ERVV-2, PSMC3IP, PDGFRL, FNBP1, HASPIN, HROB, RUSC1, SLC25A15, H4C16, CENPW, AP3M2, FEN1, H2AX, CTNNAL1, RHOV, EME1, NHSL1, NANP, PLCD3, ABHD11, NEURL3, E2F8, TRIP10, PAICS, ORC6, DUT, FAM81A, NSD2, NCAPG, TRIP13, SPAG4, LIMA1, CTH, ADGRF3, H3C12, ADGRE1, RAD54L, DDN, AURKB, KIF18B, CENPA, PSIP1, EBI3, FHOD3, SPATA24, SPAG5, GNL3, BATF3, TCF19, AFG2A, DMC1, HES7, RDH11, SLC25A19, FIRRM, SPNS3, RPE, TBCD, TPGS2, KPNA2, RFC3, ACHE, PIGQ, C3, ATAD5, ELFN1, CEP55, ENO2, CKS1B, HELLS, GTSE1, RAD18, PYCR1, HJURP, E2F1, DCAF16, REXO5, PRR18, CDK2, RRP7A, DOC2A, PKMYT1, CHEK1, XRCC3, MND1, DLL4, ACAD9, CENPU, NCAPH, KRT7, CTPS1, MCM10, LIPH, CCNB1, TERT, POLD3, PEG10, ZC3HAV1L, MTFR2, CDCA2, ITGB3, ACKR1, MELK, MTHFD1L, TMEM143, SPATA33, PINLYP, RFC5, GPR19, C15orf40, ZWINT, CDC7, CEP85, CDC42EP2, RIMBP2, CDC45, KCNK5, CIDEB, POP1, KIF20A, EMP3, RFXAP, ZGRF1

Column: 41598_2020_66224_MOESM2_ESM.xlsx-EPZ_induced_CLLE_log2fold_change-ensembl_gene_id
Caption: Supplementary information 2
Genes (486): ST3GAL1, TRAPPC6A, PCDH9, CIDEC, CLDN15, KLHL24, GM2A, LPIN1, HECA, ANTXR2, PBXIP1, IQCN, SLC9A7, CYFIP2, TBXAS1, RNF103, SNX30, CPNE5, OSBP2, SYNPO2, HVCN1, FAABTP, LIPA, TMEM59, ZHX2, MAP1LC3B2, ZMYM6, ZNF224, GPR137B, TAS1R3, RHBDF2, EHD3, IGIP, FNDC5, TLR1, ITGAX, FBXO32, LITAF, ACSF2, ZMAT3, MBTD1, PRPF3, SLC23A1, XKRX, ZNF490, ARL14EP, SLC44A5, GAB1, MACIR, HIP1, ERP44, MFSD1, DBP, ITPKB, HMCN1, DPM3, SMPD1, P2RY10, TMEM117, CAPN5, PTP4A1, TBC1D10C, ARMC7, DPEP2, RASGRP2, ANKS1B, GCLC, TASL, UNC13A, TMEM200A, CREBRF, KCNK9, MRC2, FBP1, JMJD1C, PTPN12, CHN1, SENP7, RPS27, PNRC1, ZNF627, TPGS1, ADARB1, ANKRD29, TMEM192, NPAS1, PLA2G15, MTMR14, MOCS1, FXYD5, ARL2BP, SPI1, SARDH, NT5E, FCER1A, GPR176, TPRG1L, AICDA, S1PR4, SPACDR, P2RY11, FGFR1, GRN, PRKACB, SYT17, LYRM9, HPSE2, SLC16A4, PLEKHA7, CCDC154, MXD4, EVI2A, MAGEB6, EFR3B, APELA, CCDC121, MR1, TMEM65, OVGP1, SH3BGRL, MTHFR, ZNF703, ZBED6, ILDR1, ZNF296, SBF2, KCNC3, LTBP3, JAK2, UQCRH, LRRC31, XCR1, SCARF2, UBASH3B, NKAIN2, TMEM131, C12orf42, GALNS, DYRK2, STRBP, NADK2, CIITA, MXD1, SAMD7, PDE4D, MAP1LC3B, COL18A1, CAMK2D, SNX2, UTY, BFSP2, RUNX1, RNFT1, AVIL, GPATCH11, NCKAP5, FCRL5, SPRY2, MTTP, DHRS9, IFNGR1, SLC35D1, SESN1, JCHAIN, SLC60A1, SORL1, SEC62, TBC1D2, SIRT4, CDK14, BMP8B, CD7, KLF12, GPR82, KBTBD8, SLC17A5, ZNF862, MAGI1, SGCA, GRIK3, NCAN, ATP6V0E1, PEX39, CABP4, ATP6V0A1, ZNF225, KLHL6, CD79B, ARHGAP25, SWAP70, COMMD3, ZER1, FHL3, TSC1, NOP53, KIAA1614, FAM8A1, GPR160, CLDN23, AHNAK2, RCBTB2, RICTOR, AKAP5, POU5F1B, RIPOR2, NUGGC, NLRP6, STAP1, TLR10, WASHC2C, HS2ST1, LRRC25, JUP, ETNK2, NIPAL3, BLK, C1S, ABCA6, ABTB1, AFF3, CNPY3, UGCG, BRWD1, RBKS, CTSB, SYVN1, ADO, TMEM9B, FRMD6, ZMYM1, ST3GAL6, CD52, TNFRSF18, PLA1A, PTPRJ, SKAP2, SH3BP5, GTF2IRD2B, PINK1, ZBTB18, RAB11FIP4, LAPTM5, ETV7, GRM8, YPEL5, TOM1, LY96, ZNF821, BACH2, PDGFD, LINGO1, ATP2B1, SYNPO, UCN, FMC1, DTX3L, S1PR1, ASAH1, ITGB1, CD22, ZNF275, ZNFX1, CRTC1, MYL11, SLC37A2, DCAF6, TESK2, CYSLTR1, MTM1, PDGFA, GNB3, NXPE3, KLC4, RAPGEF2, WBP1, HOMER2, COL19A1, PRICKLE1, BIK, ZBTB38, IGFLR1, HSD17B14, SCAND1, LY9, AP1S2, LCE1C, STK17B, ALDH5A1, RIPOR1, WDR81, DISP2, DNAJC16, ARID5B, SLC4A4, NDFIP1, GLYATL2, FSTL1, INPP5K, OTUD1, SERPINA7, TZMP1, ATP6V1G1, TOLLIP, SH2B2, TPP1, KLHL32, IRAG2, CD1C, BBC3, DRAM2, LCE1E, ZNF778, ZDHHC14, CD96, RNF144B, PNOC, SLC35A1, PDE7A, MYLK3, MS4A1, ZFAND4, CEMIP2, PDZD2, MAEL, TMEM140, PHACTR2, TMPRSS4, HSD17B11, SNTB1, PTPN6, ATF7IP, MILR1, CLIP3, SCAMP5, NAT16, EIF2AK3, SESN3, RASGRP3, RHOBTB2, BCDIN3D, TRIM38, HEXA, PSAP, LPAR5, MEIG1, BTG2, FAM117A, ATOSA, FMO1, PGM5, VASH1, IRF8, RUNDC3A, GPSM1, RNF122, RASSF6, YPEL2, KCNJ14, PIK3AP1, ANKRD44, CCNG2, PIK3IP1, IRS1, CXCR5, LMO4, LRP10, PTPRC, ZNF365, RAB30, TINCR, PLEKHF2, ARMC2, SETDB2, CHIA, LDB3, SIGLEC6, LAX1, ENAM, FBXL17, ARHGEF12, TIE1, EVI2B, ST6GAL1, SMIM20, DISP1, LCE1B, UQCRHL, FCMR, GALNT1, EGR2, CCRL2, ANK3, EDEM1, SIAH1, CTSH, TMT1A, MYCL, EEIG1, FER1L6, LNPEP, NMRK2, CD79A, TXNDC5, TNS3, EPS8L2, FHL5, ALDH8A1, LYPLAL1, TCP11L2, GAPT, CD101, PRR5, CD180, CYBB, FRK, UBE2J1, CD37, IGBP1, KCNJ15, GRM4, SLC4A8, ST14, MS4A7, KMO, GPR18, SLC26A11, MYH15, SECISBP2L, OXR1, DNAI3, CXCR2, LMBRD1, IMPG2, PANK1, VNN2, FBXO3, TMX4, CITED2, WASHC2A, CCDC146, COMMD10, BOC, ZNF217, RHOQ, SLC25A34, SMARCD3, CPEB4, UVRAG, SCPEP1, ACTA2, ATP8B4, NEBL, GZF1, APOD, GHDC, LOC124903372, STX7, ARNT, AMFR, KLF2, SLC8A1, RRAGC, TFCP2L1, TRIM7, ABCG1, RNF130, GRIN2C, TXK, TSPAN9, TP53INP1, ABHD4, CALCOCO1, CTSS, CD74, DLX1, SGPP1, CTSD, CNBD2, CHL1, FCHSD2, MAP3K1, MPG, N4BP2L1, FOXN3, AXL, TCL1A

Column: 41598_2020_66224_MOESM2_ESM.xlsx-EPZ_induced_CLLE_log2fold_change-external_gene_name_x
Caption: Supplementary information 2
Genes (487): SLC17A5, IFNGR1, CD180, SLC8A1, NADK2, ZNF117, SYNPO, SLC9A7, ETNK2, ZNF217, SYVN1, CD96, TMT1A, SLC16A4, DNAJC16, TBC1D10C, APOD, MYCL, IRS1, JCHAIN, GCLC, SNX30, KBTBD8, KLC4, ATP8B4, XKRX, SH3BGRL, AP1S2, HPSE2, ZER1, SLC44A5, SLC35D1, KLHL24, CNBD2, GLYATL2, LCE1B, CHIA, ST3GAL6, TZMP1, RRAGC, BFSP2, SLC23A1, SMPD1, ZBED6, MR1, GRM8, ETV7, SECISBP2L, SLC35A1, LYPLAL1, CLDN23, DRAM2, NOP53, EPS8L2, TPP1, MBTD1, RASGRP3, GHDC, PTP4A1, P2RY10, DNAI3, SWAP70, TP53INP1, ATP6V0E1, CABP4, NDFIP1, OVGP1, FHL3, OTUD1, EGR2, SKAP2, MTM1, ATP2B1, SCAND1, LNPEP, AICDA, PNOC, SBF2, CCDC146, KLHL32, PTPRC, SPRY2, MTHFR, SCPEP1, CAMK2D, RCBTB2, DPM3, BCDIN3D, GPR160, PRKACB, FOXN3, ERP44, PRICKLE1, TXNDC5, EFR3B, MYL11, NIPAL3, TSC1, LMO4, MYH15, CAPN5, RPS27, NUGGC, CTSD, PBXIP1, BTG2, DYRK2, TMEM65, TOM1, ZNF365, CCRL2, KCNJ15, CEMIP2, LTBP3, LCE1C, MFSD1, ZNF703, DHRS9, PDGFD, VNN2, FSTL1, ZNF778, MTMR14, SETDB2, CD1C, FCHSD2, CYFIP2, UGCG, RASSF6, AXL, MS4A7, SGPP1, XCR1, PNRC1, SGCA, ZDHHC14, GRIN2C, IGIP, CIITA, TMEM59, NMRK2, ALDH8A1, ABCA6, YPEL5, ATF7IP, TAS1R3, ST3GAL1, RNF130, INPP5K, ITPKB, SH3BP5, CRTC1, PRPF3, RAB11FIP4, ALDH5A1, TMEM9B, CD79A, MAP1LC3B2, FRK, ABTB1, DPEP2, CLDN15, PIK3IP1, TMEM192, S1PR4, MOCS1, ATP6V1G1, PGM5, JUP, MPG, SCAMP5, IRAG2, MACIR, MEIG1, TBXAS1, ANKRD44, RICTOR, KCNJ14, DCAF6, CDK14, ITGB1, LAPTM5, SESN3, FNDC5, RAPGEF2, AVIL, NAT16, ANTXR2, UNC13A, ARNT, RHOBTB2, GRN, CD22, FBP1, GPR82, SPACDR, CD74, TRIM7, VASH1, LRRC31, SYT17, C12orf42, ACSF2, ILDR1, NCKAP5, CTSB, TRAPPC6A, LIPA, NEBL, HMCN1, EEIG1, KCNC3, MILR1, TLR1, MAGEB6, IQCN, RNF103, S1PR1, ARMC7, JAK2, LPIN1, HVCN1, CD7, DLX1, GNB3, CNPY3, WASHC2A, CD79B, FAM117A, PIK3AP1, STK17B, EHD3, NLRP6, ZMAT3, SH2B2, BLK, MYLK3, TPRG1L, SLC4A4, C1S, JMJD1C, EDEM1, ZMYM1, COL19A1, FCMR, DISP2, TXK, FXYD5, GM2A, UBASH3B, ZFAND4, TSPAN9, NPAS1, PTPN6, PLA2G15, RHOQ, LDB3, ASAH1, HS2ST1, EVI2A, MAP3K1, AFF3, ATP6V0A1, MXD4, SARDH, IGFLR1, FCER1A, CALCOCO1, LCE1E, CHN1, TINCR, UVRAG, NCAN, SESN1, SLC37A2, SLC4A8, KLF12, SMIM20, ANKS1B, MXD1, STX7, STRBP, FAM8A1, SNX2, SORL1, RASGRP2, OSBP2, LY9, UQCRH, SMARCD3, ARMC2, ITGAX, SCARF2, ACTA2, PLEKHF2, SIGLEC6, MTTP, PDGFA, POU5F1B, TMEM117, ZBTB18, MAEL, ABCG1, STAP1, PTPRJ, FMO1, SIAH1, HSD17B14, GPR137B, SERPINA7, BIK, TBC1D2, ZNF821, ST14, MRC2, WASHC2C, LMBRD1, CXCR2, BBC3, TMEM200A, TOLLIP, NXPE3, LY96, COMMD10, EIF2AK3, GPATCH11, EVI2B, ARL14EP, LAX1, GALNT1, MAP1LC3B, RUNDC3A, ZNF296, GPSM1, ARL2BP, GAPT, FBXL17, TASL, GRIK3, ZMYM6, DISP1, UTY, ZNF862, CD52, AKAP5, IRF8, OXR1, CCDC121, UCN, PLA1A, KLHL6, BOC, CTSH, SPI1, SIRT4, ENAM, GPR176, LITAF, ZNF275, IMPG2, FAABTP, NKAIN2, NT5E, CD101, CITED2, LRRC25, SYNPO2, UBE2J1, HIP1, FGFR1, SLC26A11, RHBDF2, APELA, SLC60A1, TFCP2L1, ZBTB38, PDZD2, CREBRF, RBKS, BRWD1, ZNFX1, GZF1, LYRM9, GALNS, TMC6, SENP7, FHL5, ARID5B, FER1L6, TMX4, LPAR5, LINGO1, GAB1, PRR5, CYBB, FBXO3, BACH2, KLF2, AHNAK2, RNF144B, ZNF224, KMO, P2RY11, UQCRHL, ADO, KIAA1614, GTF2IRD2B, AMFR, WBP1, HOMER2, TNFRSF18, ZNF627, ADARB1, CCNG2, HEXA, ATOSA, PDE4D, TNS3, CTSS, RNFT1, FMC1, HSD17B11, FBXO32, PSAP, FCRL5, DTX3L, ABHD4, CXCR5, PLEKHA7, MS4A1, CD37, CCDC154, TRIM38, RNF122, TESK2, BMP8B, SAMD7, TMEM131, FRMD6, ARHGAP25, TCL1A, WDR81, RAB30, HECA, RUNX1, TIE1, CHL1, PHACTR2, LRP10, ZNF490, PCDH9, IGBP1, TCP11L2, RIPOR1, ANK3, TMPRSS4, GPR18, CYSLTR1, CIDEC, PEX39, PANK1, PINK1, SLC25A34, ARHGEF12, DBP, TMEM140, GRM4, ZHX2, TLR10, RIPOR2, MAGI1, COMMD3, ZNF225, PTPN12, TPGS1, ST6GAL1, KCNK9, PDE7A, CPEB4, YPEL2, CLIP3, N4BP2L1, SNTB1, COL18A1, CPNE5, ANKRD29, SEC62

Column: 41598_2020_Article_66224.nxml--Identified_gene
Caption: differences in overall survival (OS) could be observed (Benjamini-Hochberg corrected p-value < 5 * **1**)  Candidate genes with potential genomic deregulation affecting overall survivalTFAP2A-AS1*DLX2DAD1ZNF142ELP4PRMT5
Genes (5): DLX2, ZNF142, ELP4, DAD1, PRMT5
